Paper: PMC10296125
Gene lists read by software from the paper's tables and supplementary files (Rummagene). Names were converted to human gene symbols, whatever the organism studied; row order is not kept.

Column: biomedicines-11-01675.pdf-0-Name
Genes (7): TLR5 IL6 GAPDH NOD2 IRAK1 TLR4 TRAF6
